Paper: PMC5220125
Gene lists read by software from the paper's tables and supplementary files (Rummagene). Names were converted to human gene symbols, whatever the organism studied; row order is not kept.

Column: leu2016202a.nxml--Gene
Caption: a PHF6 loss-of-function mutation, plus chromosomal aberrations t(1;19) and i(9q) in all the samples (**Table 1**)  Somatic mutations and chromosomal aberrations in known cancer genes in leukemia cells from the TCF3-PBX1 BCP-ALL index patientPHF6MTORTP53Translocation and CNAsTCF3-PBX1CDKN2APAX5TBL1XR1
Genes (6): MTOR, PHF6, TP53, PAX5, CDKN2A, TBL1XR1

Column: leu2016202x3.xlsx-S5_Somatic_mutations-Unnamed_4
Caption: Click here for additional data file
Genes (29): OPN1LW, GBA2, PAK5, SOD2, CARF, QRFPR, NAV3, CTTNBP2, CCDC42, ITPR2, ASMTL, TP53, MIB1, NCAPD3, VPS26A, DSCAM, PHF6, ALDH1L1, DNAH8, LOXHD1, COL8A1, CCDC126, NPEPPS, MTOR, DACH2, CNTNAP3, MATCAP2, ARHGAP5, CAVIN4
